Paper: PMC2714091
Gene lists read by software from the paper's tables and supplementary files (Rummagene). Names were converted to human gene symbols, whatever the organism studied; row order is not kept.

Column: ar2585.nxml--Gene
Genes (20): BLK, CCN2, COMT, CTLA4, ERAP1, FCGR2A, FCRL3, HLA-C, HLA-DQA1, IL1B, IL6, IRF5, ITGAM, MICA, NOD2, PADI4, PTPN22, SLC11A1, STAT4, TNF
